Source: Rummagene, which extracts columns of genes from supplementary tables. Genes are given as human symbols even where the study used another organism, and not in the table's order.

Genes (5): ABCC1, ABCC2, ABCC4, ABCC5, ABCG2
Column: pone.0082062.nxml--Unnamed_3

Paper: PMC3841137
